Paper: PMC5816783
Gene lists read by software from the paper's tables and supplementary files (Rummagene). Names were converted to human gene symbols, whatever the organism studied; row order is not kept.

Column: fped-06-00023.nxml--BBS_type
Caption: It is a pleiotropic disorder and has a prevalence of around **1**  Known genes causing BBSBBS1BBS2ARL6BBS4BBS5MKKSBBS7TTC8BBS9BBS10TRIM32BBS12MKS1CEP290WDPCPSDCCA8LZTFL1BBIP1IFT27IFT172C8orf37
Genes (21): IFT27 MKS1 CEP290 BBIP1 WDPCP ARL6 TTC8 BBS4 BBS1 SDCCAG8 BBS2 BBS7 BBS9 TRIM32 BBS12 LZTFL1 IFT172 CFAP418 BBS5 MKKS BBS10

Column: fped-06-00023.nxml--Gene_name
Caption: It is a pleiotropic disorder and has a prevalence of around **1**  Known genes causing BBSBBS1BBS2ARL6BBS4BBS5MKKSBBS7TTC8BBS9BBS10TRIM32BBS12MKS1CEP290WDPCPSDCCA8LZTFL1BBIP1IFT27IFT172C8orf37
Genes (20): LZTFL1 BBS4 CEP290 BBS1 BBS7 MKKS BBS10 IFT27 BBIP1 TRIM32 BBS5 ARL6 TTC8 BBS12 IFT172 WDPCP CFAP418 MKS1 BBS2 BBS9
